Paper: PMC7815401
Gene lists read by software from the paper's tables and supplementary files (Rummagene). Names were converted to human gene symbols, whatever the organism studied; row order is not kept.

Column: BMRI2021-6648208.nxml--Unnamed_0
Genes (6): IL10, IL13, IL1B, IL2, IL4, IL6
